Paper: PMC10772821 (part 3 of 5)
Source: Rummagene, which extracts columns of genes from supplementary tables. Genes are given as human symbols even where the study used another organism, and not in the table's order.

Column: mmc2.xlsx-Supplementary_Table_S2-Unnamed_145
Caption: Supplemental Table S2
Genes (340): BEST1 TST CELF2 FAXDC2 LECT2 ALAS2 GCA FMOD C9orf78 GMPR ALOX5AP FCGR3A SELENBP1 RNASE2 S100P ZIC2 ABTB1 CAMSAP2 DLX4 NATD1 CREG1 SAP30 EIF2AK1 TMEM259 DNAJC8 TAS2R38 DEFA1 NDE1 MMP9 CDK18 CCDC91 SEC14L1 CDA RFX1 UBE2L6 PAK1 SNCA CCL4L1 BACH1 CHI3L2 HCAR2 OXCT1 SPOPL SOAT1 GNB2 RPS2 MIIP DUSP6 CDC34 TBC1D10C ANAPC16 RGS2 CETN3 VMP1 HPCA PPP1R18 NPL CPQ MME ELF4 RGS20 OAZ1 ANK2 CA2 CYP4F3 SLC9A7 CMBL DYSF VCF1 RAB2B SERPING1 CD302 VNN2 CSF2RB TM4SF1 DCAF12 CLEC2D IL13RA1 PLBD1 BCL6 TBX19 PIM1 PGAM1 SLC45A4 PLXNC1 TSPAN7 ART4 ZNF185 PDK1 MAP2K3 CDIPT ZNF599 SH3BGRL3 EVI2B PSMB3 BNIP3L TNFRSF10A DHRS9 FIS1 NAGA GABARAP NFIA RTN3 FPR1 STX3 SPRTN OLIG1 NIBAN1 RAB9A MFSD1 AGO4 CPVL NRBF2 DIRAS3 C9orf40 SIAH2 GYPB LYZ TMEM140 SGCE GSN PCSK1 MKRN1 CMTM6 TSPAN2 CD48 IDH2 PI3 RXRA SLC25A39 SLA PPP1R3D NAMPT SLC15A4 IL1R2 TGFA CTSS RIPK2 BCL2L1 LDHB SERPINE1 PGD MPP1 DHRS7 GUK1 ABHD5 CTSC ZDHHC18 MEGF9 FTL SLC22A4 SNX27 LAMP2 RASSF2 SLC25A44 ALPL TSTD2 SLC31A2 HAPSTR1 AOX1 TECPR2 PCK1 CSF3R TMCC3 GRINA LINGO2 TMCC2 MX2 AOC1 LRRK2 HBG1 ARAP3 HLX MCTP2 MARVELD2 WT1 ALDH2 MAP1A NXPH3 C3AR1 SOD2 GLUL HLA-E NCF2 ICAM3 MYCN XK DNAAF9 LRRN3 PRSS50 IKBKG TIMM21 ATP6V1B2 CD1B TMCC1 GATA6 PICALM ACSL1 CITED2 RER1 ATP6V0B SMOX SQOR FCGRT DNASE1 SPTBN2 FGL2 MNDA ADM TM9SF2 SLPI MYD88 COL16A1 NFE2 ZNF598 SLC25A37 MOB3A EMC3 CREB5 JAZF1 TIGD3 IL1RN CBX4 RWDD3 CHP1 PPM1F CHI3L1 LGALS3 UBN1 CNPPD1 GSPT1 ANKIB1 IQSEC1 TMEM121B RAB10 GRN ST6GALNAC2 APOC2 RPS6KA5 SYNE2 TTR BIN2 YBX3 MRNIP FKBP8 KCNJ2 SRGN H3-3A SEC24A DCLRE1C ANXA5 LMO2 QPCT ATOSB CD40 MET KCTD1 DOCK5 GSDME ACVR1B PPM1A SUMF1 TLR8 ACOX1 KLF1 RAC1 ADGRE2 MAPK1 ATP6V0C IL18RAP STX6 PLEKHG3 NCOA4 TFE3 LILRA2 LIMK2 TLR1 KRT8 RFXANK IMPA2 SIGLEC5 ARRB2 PRC1 ITM2B TIAM2 GPX1 PSMB9 KLHL12 TPPP2 MOG RNPEP UBXN6 CHST15 NPRL3 CXCR2 NBPF12 SLC7A7 NINJ2 GLIPR1 MYADM LYN CNGB3 RBM7 SERPINB7 CAMP LGALS3BP IFIT2 PLEK2 NR1H4 PPM1D CD46 S100A11 USP47 RAD50 UBE2B MAD2L1BP SH3GLB1 MSRA TNFRSF10C TSPAN5 EPB42 HSPA1A XPO6 AQP9 PIP MB PYGL TALDO1 PARPBP SDCBP ST14 MXD1 BST2 INHBB PIGS OSBP2 CHMP2A ERRFI1 MECOM IFITM2

Column: mmc2.xlsx-Supplementary_Table_S2-Unnamed_146
Caption: Supplemental Table S2
Genes (308): MAF SLPI CMC2 WSB1 MRPL12 FARSB ELOC APOD LOXL2 WDHD1 SMS CHEK1 IL6ST NOP16 SATB1 SNRPC MFGE8 EPHB1 SCD BRCA2 LDLR CENPN GNG11 EIF4G1 CST3 COQ2 C1S NLN IGBP1 SNRPE POLE2 CTNS H2AZ2 DEPP1 PTS TPM1 TRIM22 PNN HMGCS1 PLOD2 TPRKB CCT5 UBE2J1 NME1 BHLHE40 WBP2 PLAAT4 DNM1 DHFR TFPI2 EIF2AK1 PDIA4 TIMM50 CRTAP DYNLT1 CAMLG IMP4 GLS BDH2 LDB1 CPQ RNF41 NCOA3 SDC1 IFRD2 MTHFD1 LIPA RRM2B RPP40 FABP3 CBX1 DPP7 UAP1 MSMO1 ZNF106 REV3L HAS2 KLHL5 HECA CLIC2 PHF21A H2AZ1 EIF4EBP1 WDR77 TNFRSF12A CCPG1 MSN EZR TNFAIP2 MVD PAICS PDZRN3 FYRD1 ISCU PCSK7 BCL6 CNTNAP1 SNRPA1 PFN1 ACSL3 TRA2B RBM14 KHNYN MRPS16 ARMCX3 PFKP NPTN SNRPD1 TUBG1 POR PA2G4 LSM4 MET MYL6 EBNA1BP2 SLC40A1 ZBTB17 TP53INP1 MAPRE1 LSM3 PITPNC1 MYCBP GGH IL1R1 CYP27A1 GPLD1 NYNRIN NUP107 GABBR1 ID2 AIMP2 PSMA7 SNRPA KIT LRIG2 CCNL2 ATP6V0A1 MAN1A1 PSMD12 IPO4 KDM5B HNRNPR RFC3 SVIL TAGLN ADD3 MCM7 DCK COPS6 ARID5B DUSP22 FADS2 MRPL37 RNASEH2A EMP2 PBXIP1 HDAC5 PLK4 LPIN1 BLTP1 TIMP2 ERLIN1 ZNRD2 MKKS SESN2 TNFAIP8 DPYSL2 NUDT1 SQLE SLC25A5 CSF1 MT1F PLG LUM GATM STK17A ADAMTS1 VAMP4 CDKN1C ACSS2 GABARAPL1 ADGRA2 SRSF2 ZNF83 PLD3 MYBL1 CDCA4 SLC22A17 ACIN1 SLC5A3 CCNG2 SNRNP70 PSMD14 NUTF2 MCM3 ERRFI1 SERPING1 CDKN1A ACTL6A LRP1 HMGB1 CTSF FAM171B FYCO1 FARSA RUVBL1 COX17 SLC35E2B LSS PDK2 NUDT15 HNRNPA2B1 UMPS PDAP1 DCBLD2 EXOSC8 ARHGAP12 APP NUP58 MNAT1 VDAC1 WTAP JAG1 FDPS SRM LYAR TNXB FLNC MCTS1 SELENBP1 SSR3 TNFSF12 EMC1 FADS1 ZNF219 MEF2D SNRPB MXI1 RPN1 ID3 SFTPB RNF138 AXIN2 RHOC NHP2 F10 SMURF2 GSN BRIP1 SQOR ITPKB IL7R PLA2R1 LMNB2 IDI1 CDC14B DCLRE1B CFB MT3 POLR3K EEF1E1 PLAUR SMC2 BBC3 FCGRT ACCS PPIH PNRC1 TOMM40 WSB2 PSMC3 MBP ZKSCAN1 DUT INSIG1 MRPS28 HMGN2 CPAP FAM216A TSC22D1 CORO1C VASH1 PSMD2 PTPRU COTL1 TPM2 TPI1 CLCN6 GLRX3 KRR1 PKIG SESN1 TUBA4A ARHGEF3 PRUNE2 CD82 OSBPL8 RBMX SLC16A1 PLXNB1 F3 CKLF ENO1 BCCIP ITGA6 MAP3K8 CDK2 MYBL2

Column: mmc2.xlsx-Supplementary_Table_S2-Unnamed_147
Caption: Supplemental Table S2
Genes (14): IFNGR1 DUSP1 CD3G CD4 CD69 DPP4 ABCB1 CD3D PARP8 GZMK PVRIG SLC4A10 CD3E CAPG

Column: mmc2.xlsx-Supplementary_Table_S2-Unnamed_148
Caption: Supplemental Table S2
Genes (68): RORA IL23R IL12RB2 TRAT1 TLE1 IL18R1 IKZF2 ADAM12 SLC4A10 MKNK1 DPP4 DKK3 NCR3 SYTL2 HPGD LTK GPR171 MBOAT1 PDK3 TNF GALC IL18RAP IFNGR1 KLRB1 ME1 CERK TSPAN15 CCR6 TTC39C PNP FKBP11 FLT4 NRIP1 CEBPD APOL3 PBXIP1 DUSP1 TMIGD2 COLQ ODF2L P2RY14 GYG1 SESN1 TMEM71 NFKBIA B3GALT2 PRNP RORC SLAMF1 CD160 TC2N CCR1 CTSH GPR65 HACL1 CD40LG ZBTB16 NR1D1 JAML TBC1D31 CCR2 LST1 ERN1 RUNX2 IL4I1 SPOCK2 PHACTR2 EDEM2

Column: mmc2.xlsx-Supplementary_Table_S2-Unnamed_149
Caption: Supplemental Table S2
Genes (259): SNX9 GMDS KIF20B CHST12 GOLIM4 SSH1 TRAF5 TIGIT GALM PKM LAG3 CXCR6 LSP1 HNRNPLL CTSB NCF4 UBASH3B PMF1 PTPN22 GBP2 PPM1G TOX APOBEC3G CTSD GABARAPL1 LAT2 ARNT SRGAP3 RNF19A TNFSF4 MX1 LIMS1 PLPP1 CBLB ZMYM5 KRT86 APOBEC3C IFI35 VCAM1 RFX5 ITGAE CD27 ATP10D APOBEC3F GBP1 VMP1 TNFRSF9 DGKH IRF2 LIMK1 FAM3C MAP2K3 RHOH PRKCH PAM BST2 BCL2L11 PHEX GPD2 IKZF3 SAMSN1 SIRPG IFNG TTYH3 OASL AFAP1L2 PTPN11 TOX2 CAMK1 ARID5B VAMP5 HMOX1 CCDC141 LSM2 MIS18BP1 NR4A2 SYNGR2 PPM1M SRI ACTN4 CD2BP2 PTGIS ABCG1 JMJD4 RGS1 ZBED2 SLC2A8 MCL1 PARK7 ARL3 TPI1 SNX17 PDLIM7 SPTAN1 ETV1 PTMS SARDH WARS1 CALCOCO2 TNFRSF1B ACP5 IFI27L2 ANXA5 EWSR1 P2RY10 CXCL13 EID1 COQ10B CD84 INPP5F HLA-DRA OS9 CCL3 PARP14 SUSD6 TRAFD1 CD70 RIN3 PRKAR1A IRF9 DCAF11 SAMD9L SP140 MTHFD2 BTG3 SEL1L3 TRPS1 PFKP IFI16 PDCD1 PHLDA1 EPSTI1 MAD2L2 MYO7A PHTF2 GALNT2 MYO1E ARPC1B LAYN RALGDS PON2 CD38 CLNK GGA2 ANKRD10 RHBDD2 SRGN MS4A6A TTC24 CAPZA2 TNFAIP3 COTL1 NAPA TBK1 OSBPL3 FKBP1A MTHFD1 CSNK2B GSTO1 ITM2A ACSL4 DUSP4 IL2RB STAT3 PRDM1 ICOS AIP RGS2 GCNT1 CAT RNF31 RBPJ ZNF79 KLRC4 TBC1D4 GLDC FIBP CCND2 WHRN ID2 IL21R CSF1 CD7 NEDD9 PSMA5 NASP HAVCR2 TNS3 GFOD1 AHI1 NUDT5 ATXN1 IGFLR1 PRDX5 PLSCR1 TYMP PSME2 KIR2DL4 RAB27A BLOC1S2 PTPN7 APOBEC3D FASLG PMF1-BGLAP ASB2 PSTPIP1 TBL1XR1 IFI6 CTNNA1 TFRC SNAP47 GBP4 SLA GATA3 DRAP1 ZFP36L1 UBE2L6 CD200 GTF2I MAPRE2 GAPDH OAS3 SCO2 TET2 FUT8 LDHA CD63 ID3 STARD4 PELI1 LY6E ICAM3 NAB1 ATP8B4 ENTPD1 YARS1 DDX60 STAM SEMA4A CTNNB1 CLSTN3 CD82 NRBP1 LY6G5B CREM SLC4A5 CALM3 LYST AKAP5 HLA-DMA ARHGAP9 ETNK1 CTLA4 CASP3 NDFIP2 NFAT5 MAPKAPK3 PDE7B BATF

Column: mmc2.xlsx-Supplementary_Table_S2-Unnamed_150
Caption: Supplemental Table S2
Genes (112): CAMK1 ITM2A UBE2L6 CLTC SYNJ1 DR1 IFI27L2 SMC5 NUTF2 ZBED2 ATXN1 SARDH LIMS1 PKM PTPN11 ENTPD1 CDKN2A BATF IL21 CTLA4 IGFLR1 CREM ITGA2 MAP1LC3A TNFSF8 PSME2 SUSD6 GSPT1 ATP6V1A TOX2 TRPS1 IFI35 GALM LAP3 METTL8 ST8SIA1 TIGIT SFXN1 UQCRH LYST RHBDD2 F2R GAPDH N4BP2 CHN1 NDFIP2 TRAF3 AHI1 SRGN PTTG1 TOX CKAP2 SIRPG DUSP4 PRKAR1A HAVCR2 PHEX ASB2 PDE7B IFNG WARS1 NAB1 PHTF2 RAB11FIP1 ARHGAP9 GBP4 CD82 MAPKAPK3 SLC6A6 OGG1 PDCD1 RNF19A TBC1D2B WSB2 RILPL2 HNRNPK ICOS LASP1 RGS2 AKAP5 RGS1 EPSTI1 CXCL13 CAPZB FUT8 DBNL ETV7 CD84 ZEB1 NMI DNPH1 BST2 GNG4 LIMA1 CD38 ADAM19 SLC9A9 RBPJ MAF SPOCK2 TBXAS1 PRKAG1 IKZF3 BBLN NR3C1 RABGAP1L AKR1A1 CCDC50 KCNK5 TPI1 TNFRSF18 BTLA

Column: mmc2.xlsx-Supplementary_Table_S2-Unnamed_151
Caption: Supplemental Table S2
Genes (89): SAMD3 SYNE2 DSTN FCGR3A ZNF683 TTC38 AGPAT4 RASSF1 LITAF PLEK ADRB2 SLAMF7 POFUT4 SYNE1 GLUL PLEKHA1 AKR1C3 PTPN4 VCL FGFBP2 RUNX3 LGR6 SLC2A1 CCL5 SPON2 PXN GZMB NPRL2 GNLY S1PR5 HOPX RAP2B GZMA PROK2 GK5 NKG7 OSBPL5 PLEKHG3 CCL4 MYBL1 ADGRG1 APMAP A2M EFHD2 LPCAT1 CD300A LILRB1 PTCH1 TMEM181 SPN CST7 TTC16 CEP78 KLRG1 PRSS23 LLGL2 TRGC1 ARL5A RAP1B GZMH AHNAK SUN2 GZMM ADGRG5 MBP CD244 PZP LYAR ARL4C ZEB2 CTSW FGR PAFAH2 SH3BP5 PTGDS RAB29 TM4SF19 ABCA2 ABI3 CX3CR1 CHST12 FCRL6 GSTP1 C12orf75 C1orf21 MYO1F TGFBR3 PRF1 PATL2

Column: mmc2.xlsx-Supplementary_Table_S2-Unnamed_152
Caption: Supplemental Table S2
Genes (302): MAGEA9B FAM217A HDGFL1 CT47A6 OLAH SPACA1 TSPY1 MMP20 DNAJC5G PPP1R36 ACP4 RBMY1A1 CRYBA4 NBPF6 ACSBG2 SLC26A8 NKX2-8 PANX3 GAB4 MYO3A C20orf141 CBY2 NUP210L LUZP4 AQP5 MAJIN H2BW1 CATSPERT GAGE1 HORMAD1 REC114 BOLL PRSS54 CHODL TEX29 ZSCAN5B ARMC3 SLC22A16 GIP MAGEA11 PGK2 SPAG6 PRPS1L1 SLC9C2 CT55 TCP11 GABRR1 CT47A9 GPX5 IL13 PIWIL3 IL31 DPPA4 LY6K TNP1 MOS MAGEA8 MAGEB1 CMTM2 RBM46 ANKRD7 ABCC12 AKR1E2 LHX8 LEMD1 GTSF1L TEX14 KCTD19 SLC1A6 EZHIP ACTL8 TFDP3 SPATS1 CSTL1 DMRT1 ADAD1 CCNA1 DPPA2 DMP1 KRT72 GAGE2A XAGE3 MAGEA4 PCDHA9 ADAD2 PENK NOX5 AIPL1 GAGE12J SPMIP9 ZFP42 OR4N4 DKKL1 COX8C SAGE1 CCDC42 ROPN1L MAGEB6 VCX3B POTEM FANK1 PRDM13 SSX3 PRAMEF1 SPATA32 FAM228A SLCO6A1 AKAP14 LRRC52 FBXL13 SPATA12 C2orf78 MTNR1B C6orf52 GAPDHS MROH2B FAM9A XKR3 OR56A3 POU4F1 GARIN5B INSL6 TTC29 SUN3 PNLDC1 CT47A1 XAGE5 BRDT WDR87 MORN3 CT47B1 PPP3R2 FMR1NB IQCF1 FAM81B SOHLH1 MAGEA10 RPL10L PAGE2B NME8 TKTL2 TULP2 BANF2 VCX UBE2U DMRTB1 SSX7 ODAD2 AHRR ADAM18 MFSD6L KIAA1210 RBMY1B SSX5 VCX2 PRSS38 PNMA5 MNS1 PAGE2 PRAMEF12 L1TD1 DPEP3 SPATA22 NLRP4 TSPY2 BPIFA2 ACRV1 CCDC38 BPY2 PASD1 DRC5 TSPY4 PAGE1 GOLGA6C LRRC18 FEZF1 CT83 CETN1 LIN28A GDPD4 SHOC1 NPAP1 UBL4B MAGEB10 PRAMEF14 MAGEB16 TGIF2LY PDCL2 TKTL1 LYZL2 PRR27 CT47A2 H1-7 ZNF560 ADAM32 SLC30A3 GOLGA6D HEMGN OR2H1 EDDM3A TDRD5 EPHA8 CFAP107 IZUMO1 PLAAT1 GAGE12D TEX15 AXDND1 PRDM9 SOX30 IHO1 RBMY1F CIB3 ADAMTS20 CPA5 CT47A10 MYO1H ATP1A4 TTLL6 CCDC169 PLAC1 PRSS21 FAM9C M1AP DCAF12L1 EGR4 DIAPH3 ASZ1 MEIOB STK31 TMEM31 NBPF4 SYCP2 OTP MAEL CIMIP2C PXT1 RBMY1J RBMY1E KLHL35 CATSPER1 C1orf141 CIMIP2A C7orf33 TSKS TRIM60 NKAPL KRT28 TCL1B ADIG IL13RA2 CFAP300 NLRP5 PIWIL1 CHCT1 KLF17 PRAMEF2 YPEL1 CSN2 TP53TG3B DMBX1 BEND4 MORC1 RNF17 FTHL17 OR2C3 NLRP7 CRISP2 ZNF679 DDX4 FAM194C DEUP1 CDKL4 RGS22 SH2D7 CSN3 RHOXF2B CXorf66 OR8A1 SPATA46 TSPY3 POM121L2 DAZL ZC2HC1B TDRD12 DDX25 CFAP96 ZNF479 SAXO1 FAM170A ENTHD1 RHOXF1 TDRD1 FKBP6 FNDC11 PSMA8 C10orf67 POTEH EPHA6 CAGE1 TEX101 TMPRSS7

Column: mmc2.xlsx-Supplementary_Table_S2-Unnamed_153
Caption: Supplemental Table S2
Genes (36): CD83 FCN1 VAV1 CCL2 SIGLEC1 ITGB2 C1QB CD4 PLTP C1QC LAIR1 PSMB9 HLA-DOA AIF1 HCST DOK2 GBP4 CCL3 TLR7 GBP5 CD40 FGD2 C1QA GIMAP6 CCL8 LILRB4 TNFAIP3 CCL4 TCN2 LAP3 GBP1 LST1 VSIG4 IRF8 CLEC7A FOLR2

Column: mmc2.xlsx-Supplementary_Table_S2-Unnamed_154
Caption: Supplemental Table S2
Genes (20): ITGAX FLT3 DPP4 CCR7 THBD CD80 CADM1 ITGAE TLR3 ANPEP CD226 CD74 CXCR4 CXCR3 CD40 CLEC9A XCR1 CD86 CD33 BTLA

Column: mmc2.xlsx-Supplementary_Table_S2-Unnamed_155
Caption: Supplemental Table S2
Genes (17): FLT3 CD74 SIRPA FCER1G CADM1 CD40 LILRA2 CD86 SELL CLEC7A CD1C ITGAX ITGAM CD2 CLEC4A CD80 CLEC6A

Column: mmc2.xlsx-Supplementary_Table_S2-Unnamed_156
Caption: Supplemental Table S2
Genes (16): HLA-DRB1 HLA-DRA HLA-DQB1 CD86 IL1R1 HLA-DQA2 HLA-DPB1 FCGR1A SOCS1 CD80 SOCS3 CXCL10 HLA-DPA1 HLA-DQA1 IDO1 CD68

Column: mmc2.xlsx-Supplementary_Table_S2-Unnamed_157
Caption: Supplemental Table S2
Genes (24): CLEC7A HLA-DPB1 HLA-DPA1 SELL HLA-DQA1 ITGAX FCER1G CADM1 CD40 SIRPA HLA-DQB1 HLA-DRA ITGAM HLA-DQA2 CLEC4A CD86 FLT3 LILRA2 CD2 CD1C CLEC6A HLA-DRB1 CD80 CD74

Column: mmc2.xlsx-Supplementary_Table_S2-Unnamed_158
Caption: Supplemental Table S2
Genes (486): VIM THBS1 GSN ADARB1 ETS1 LCA5 FMOD STARD8 CARD10 MIA ITM2A NBL1 ITGA1 TMEM204 CLMP FBLN7 CNP LHFPL6 CSDC2 SGCB LBH KRT5 ITGB4 SPHK1 PXDC1 SSH1 VCAN GPR87 TMEM121 AXL TWIST2 NNMT AGPAT4 SSBP2 OSR1 LARGE2 SVEP1 NTRK2 FHOD3 AMOTL1 CDH3 TNS4 ZC3H12B COL12A1 MTCL2 NUDT10 PRX ELK3 TSPYL2 P3H2 C1QTNF4 UPP1 ELP5 NECTIN3 SGIP1 EXT1 DLK2 FEZ1 RASIP1 MRGPRF DIPK2A PRNP FBXO30 PPP1R3C WIF1 BMP7 MEST ADGRA2 NXN PDLIM7 FERMT2 THY1 TNS1 ID4 IGFBP6 PLXNA2 PPP1R16B DZIP1L KRT14 DCBLD2 PSD2 GNAI1 QKI MSX1 TSHZ2 FHL1 SHE SCHIP1 MYOCD KLHL42 PLS3 YAF2 PLPP1 CLIP3 SULF1 SLC25A4 CDKN1A PHLDA3 SPARC MYH11 NTF3 STAC MPDZ NPTX2 GOLIM4 NT5E CSRP2 VIT P3H1 CDC42EP2 CHST3 SCN4B GYPC CCDC85B ICAM1 LIMS2 ARHGEF25 ACVR2A EEPD1 PAMR1 PCDH18 KLHL21 GNG11 PKP1 SLIT3 DCHS1 CYGB CADM1 ARMH4 TPST1 MEDAG FST SCML2 AOPEP CDH13 RAPGEF1 CBLB PCBP4 EFNB1 COL5A2 TUBB6 KRT16 TPM2 ARSI IL6 LGALS1 SERPINF1 CSPG4 PTPRE PRRX1 RFX2 EGFR ELOVL4 TM7SF3 HRAS ARK2C HS3ST3A1 UCN2 TRO PPP1R18 LRP4 CDH4 FLRT2 APOE PLCH2 HEG1 FGFRL1 RECK MEF2C POU3F1 BACH1 MAMDC2 ITGB1 TCF7L1 LUZP1 NRP2 DMWD RARRES2 MME NSG1 SNTB2 CALD1 ITGA9 IL17B LGALS7 RELN BCOR ACTA2 POPDC1 FBLN1 CNRIP1 IL24 AEBP1 SEMA5A LAMB1 CPXM1 EBF3 TIMP3 EDARADD MTSS1 PDLIM4 COL23A1 PDGFA CHST7 FZD8 TACC1 CD36 LCAT EGR3 PGF GPR176 PPP2R2B MYLK UNC45A PCDH19 PTGS2 SLC1A5 COL14A1 HTRA1 COL7A1 TCF4 PKNOX2 VSIR FGL2 ARHGEF28 NNAT ARHGAP25 LRRN1 EPAS1 GJA1 CHSY3 TBX2 FABP5 GEM DPYSL3 BNC1 COL17A1 SLIT2 POSTN SEC24D JAG1 STAC2 NRG1 ZNF423 IL17RD NRCAM CRYAB LAG3 PEG3 ZNF219 TSKU CRISPLD1 PRDM1 RUSC2 TAMALIN EOGT TRIM29 SNAI2 TES INKA1 EVC STXBP4 DUSP7 LEP ISM1 LAMB3 PTPRT EDNRB FAM184A PPP1R14A HGFAC FJX1 C19orf12 CACNB4 TMEM201 SLC2A3 IGFBP2 ADAMTS2 L3HYPDH TMEM178A MAOB CTNNAL1 ENC1 EVA1A MXRA7 TCOF1 PXN LTBP4 ENPP2 GNB4 SLC12A4 QRICH2 ASPHD2 TGFBR3 TIE1 SNCA RCN3 PARD6G AKT3 LAMA3 AQP9 PKD1 PROS1 KLHL29 SYNM ABTB3 POPDC2 SDK2 IRX4 LIFR NUDT11 ANGPTL2 TMEM47 SCARF2 BCAR1 PRICKLE2 RASL12 BCL2L11 TRIM9 SMIM13 MCAM SRGN ACTG2 SLC27A3 SOX11 MALT1 MATN2 COL18A1 LMOD1 CAV1 IL1B MGARP OXTR BAG3 KCNMB1 FOXP1 TRPC1 TTYH2 CPNE8 SH2D5 RBPMS MFNG IL6ST JAM3 SLC1A3 THSD1 COL4A2 ARHGAP24 SPRED1 PKD2 MICAL2 RARB WIPF1 CALML3 LAMC1 RND3 SH3TC1 C1QTNF12 ANKRD1 LRRC8C KCNMA1 MAP3K7CL JAM2 TMEM255B GPSM1 VGLL3 SYDE1 ADAMTS1 EID3 RHOJ PCDHGC3 CCDC3 CNN1 RAB34 RFLNB DLL1 ERF HSPG2 MMP2 IGFBP3 CD70 OSBPL6 ECRG4 COL9A2 PLPP3 DST CAVIN2 TGFB1I1 GPC3 IRAG1 HSPB2 NRP1 PCDH7 RCSD1 TOX SIMC1 ARC PELO NLGN2 PLA2G7 DOCK10 SLC38A5 SLC27A6 ADGRL1 VSNL1 CRLF1 LRP1 NDN PCOLCE ITGA6 TMEM64 SERPINH1 COL16A1 LGR6 PALM2AKAP2 ATP2A2 NGF SERPING1 DCUN1D3 PRICKLE1 SORCS1 SOBP EPHB1 POGLUT2 BMAL1 MYL9 SKI SLCO3A1 GPR3 PHLDB1 EPDR1 TINAGL1 COL5A1 ACER2 SLC6A8 LIMA1 SEMA3C PDPN PODN DKK3 CALU MSRB3 NETO2 WTIP CCND2 SORBS1 CXCL14 LRCH2 EGR2 TAGLN CCN2 SIAH2 ALDH1L2 TSHZ3 HACD1 ETV5 AHI1 TTL LAMA1 MBNL1 HDAC4 SBSPON SMTN CLXN KCNIP3 PLEKHA4 BMP1 SRPX GJC1 KRT75 ANTXR1 NGFR FLNC DUSP6 FXYD1 ABI3BP HAS2 MYC ARHGAP20 COL4A1 KANK4 IGFBP4 TP63 SLC4A3 FAS FAM216A

Column: mmc2.xlsx-Supplementary_Table_S2-Unnamed_159
Caption: Supplemental Table S2
Genes (331): GNL3 PPP4C NDUFA9 TIMCC ANP32E PSMA7 BUB1 U2AF1 EIF3K BRIX1 DBF4 EIF3L KRAS POLE2 ERCC6L HSPA9 PLK1 TMEFF1 CBX3 KPNA2 VBP1 POP7 MAD2L1 AMOTL2 RPS19 DTL MRPS28 MCM4 PSMA5 NEK2 TCF7L1 LSM4 RPP40 MRPS30 RPS8 MRPL11 IARS1 ETFA ENO1 NUDCD2 THOC3 YAP1 MRPS17 SNX5 SNRPD1 PRIM2 BTF3 NDUFB7 KIF22 EBNA1BP2 NIFK RAD23B MSH2 RUVBL2 NASP CSE1L DHX9 CKS1B WBP11 TERF1 NAP1L1 GSPT2 RPS27 CHEK1 CDC7 CSRP2 DNMT1 RFC3 KIF11 RRM1 PARP1 HAT1 NUSAP1 CLPP SET PDCD2 CDC6 EEF2 DAP3 EIF6 PA2G4 FDPS GMNN PDHA1 HNRNPA1 UGDH SINHCAF PHC1 CKS2 APEX1 MRPL15 CCT5 HADH RNPS1 PRMT3 NT5DC2 SUMO1 RUVBL1 RACGAP1 NUP107 NIPSNAP1 ALDH7A1 SLC16A1 EIF2S2 SRSF10 MRPL16 CCNB2 ACAD8 MRPS2 MCM7 TEAD2 EIF3A BAX MRPL39 PSME3 CCNA2 HMGB2 EIF4B CDK1 VRK1 SS18 EIF3I GART PABPC1 MYC HMGN5 NLN NOP10 RRM2 GNPDA1 BLM CTNNA1 TGIF2 GLO1 HAUS1 BUB1B TIMM8A PDIA4 SLC25A5 BCAT1 CCND2 PCNA ORC1 PHB1 UQCR11 EXOSC7 EIF4EBP1 GJA1 AURKB BANF1 GLDC AURKA XRCC5 TIMM44 CCNC UQCRH MRPS18B RAD18 ZNF22 EIF4A1 RCC1 TTK SPAG5 NOP2 ZIC3 SDHC SDHD TGIF1 RPS16 NTHL1 ALDOC ATP5PF HNRNPK NCAPD2 PSMD14 CHAF1A HELLS STIP1 UBE2G1 LSM2 MID1IP1 CDCA8 SOX2 CDCA3 RCC2 FH CDK4 ADSL WEE1 PHF5A MCM2 RPS5 E2F3 RPL27A PSMB5 STOML2 WDHD1 PRMT1 DEK POLD1 OTX2 CRABP2 SEPHS2 CHEK2 DLAT HNRNPAB CYCS SMC2 CTSC RPL10A LMNB1 NHP2 EIF2S3 PIPOX SLC2A1 NCAPH RPA2 PSMB6 SNRNP40 NCBP2 CDC20 NME4 NDUFAB1 TRIP6 LYPLA1 DPP3 CDC34 ABCB7 TP53 RPS23 XPO1 ATP5PO MTHFD2 HNRNPL KPNA6 TIMM8B CDCA5 SMC4 RPSA IPO9 TRIP13 COX5B HSPA14 PRDX1 CDKN3 AK4 HDAC1 CCNF NDUFB10 CCND1 EMC8 TOP2A WDR77 CISD1 KIF23 EEF1E1 DLGAP5 RCN2 FARSA NUCLEOLIN PRIM1 PDPN JPT1 RPL13 GNA14 BUB3 TCOF1 MRPL13 HSPE1 NDUFS2 BIRC5 SNRPA KGD4 NME2 CDKN1C YY1 GEMIN2 TCF19 MAPK13 NDUFA11 CKAP2 RPL22 POLR3K NDUFB8 GTSE1 NIP7 PROM1 NDC80 DDX18 MRPL37 LSM10 MTF2 CDCA7 MRPL12 PRPS1 UBE2V2 G3BP1 MCM5 ELOVL6 SSB PUS1 PLK4 UTP18 SERPINH1 POLR2F RPS3 PPM1G LSM5 RPA3 ERP29 DARS2 GEMIN6 MCM3 FBL MRTO4 SQLE RAB34 EXO1 ECHS1 COQ3 KIF4A KIF20A MRPL4 NONO FGFR1 TIMM13 SNRPA1 MYBL2 ADH5 DTYMK RPS12

Column: mmc2.xlsx-Supplementary_Table_S2-Unnamed_160
Caption: Supplemental Table S2
Genes (313): FGL2 ABCC3 OLFML2B PMP22 SPOCK1 GREM1 PLPP2 CTSK VCAM1 SDC4 NAP1L3 COL5A2 LSR MPZL2 CXCL13 CHN1 COL6A1 ZFPM2 ITM2A CRYAB EPS8L1 CXADR TFF3 TTC39A TACSTD2 TPM2 EMP3 FHL1 ARHGAP8 TUFT1 SPARCL1 SYNE1 SYNM MEOX2 CDH11 VIM GIMAP6 MYL9 VCAN CXCR4 CORO2A IL20RA PLN BGN ERBB3 ADGRG1 SAMSN1 FXYD3 CLEC2B JUP CSF2RB MLPH JCAD PTGIS CBLC GEM OVOL2 LOX TSPAN1 SFRP4 AP1S2 TSPAN8 IFFO1 AZGP1 TUBB6 AXL PLLP SRPX LRRC1 SOBP CCL8 TNC RUNX1T1 WIPF1 FBN1 BIK PGCKA1 BCAS1 COL15A1 CYB561 FSTL1 KRT7 DPT SPINT2 COL6A2 S100A14 ARHGAP32 SPINT1 MAF PTGDS FYN CYP1B1 AGR2 CDH2 MYO6 PCOLCE SLC67A1 MANSC1 SPDEF GUCY1B1 TFF1 DSP IRF6 FN1 MMP2 COLEC12 PTPRF PDZRN3 CLDN7 CCL2 FLI1 DSE RAB11FIP1 PPL PALM2AKAP2 PTX3 FLRT2 MYO5C SFRP1 C1R TRPM4 CDS1 CEACAM5 TPD52 ZEB1 OLFML3 SLC2A3 SH3YL1 SYNGR2 TMPRSS4 CRISPLD2 UCHL1 FBLN1 PTPRC FAP EHF KRT18 SLC35A3 PHLDA2 CHRDL1 SPAG1 TAGLN SLC44A4 GLIPR1 MS4A6A CD24 HDHD3 SCNN1A AKR1B10 IL10RA F13A1 CEACAM7 GMDS ZCCHC24 CEACAM6 SORD SERPING1 EPS8L2 MFAP4 DDR2 GDF15 COL14A1 INAVA CXCL12 ELF3 TOM1L1 CAVIN1 CDC50B TMPRSS2 CDH1 SRGN MAFB RNF128 TUBA1A ABHD11 GAS1 PKP3 MS4A4A DPYSL3 MYH10 LHFPL6 LLGL2 ISLR TJP3 CAV1 GALNT3 RARRES2 GNG11 EPB41L4B MYLK RGS2 GFPT2 NR3C1 CALD1 PRR15L ATP2C2 F11R STYK1 MAP1B ANGPTL2 JAM2 AKT3 FAM174B MAP7 SNAI2 DHCR24 EFEMP1 ESRP1 EFEMP2 SERPINF1 ENPP2 RAB25 SLC16A5 CEP170 MPDZ AKAP12 GPM6B PRSS8 BICC1 C1orf54 TOX3 POF1B FXYD6 MISP SLIT2 MAPK13 JAM3 CKMT1A RBM47 IGF1 CSRP2 CD2AP KCNJ8 ERBB2 RECK TMC5 PERP MRC1 CLDN3 PLS1 MUC1 ESRP2 ASPN EPCAM SACS C1S GALNT7 LY96 S100P CD163 CLDN4 NQO1 OCLN EXPH5 TRPC1 FUT2 PDGFC VAMP8 GPRC5A TJP2 GLYR1 WWTR1 PTK6 TOB1 GALE LAD1 ZEB2 TNS1 TCF4 DCN ELMO3 DSG2 FGFR3 FA2H AP1M2 PLEKHO1 CLIC4 ST14 VAV3 STAP2 IGFBP5 VSIG4 DDR1 TWIST1 FUT3 BSPRY KRT19 BNC2 HEG1 MST1R NUAK1 SPARC MOXD1 KRT8 CDK14 FERMT2 EPN3 RAPGEFL1 EVI2A EZR QKI PLXNC1 CEACAM1 GIMAP4 SYT11 ECM2 GZMK GRHL2 SYNE3 ANK2 SDC2 PSCA STON1

Column: mmc2.xlsx-Supplementary_Table_S2-Unnamed_161
Caption: Supplemental Table S2
Genes (200): CASP6 HK2 PYGM CCNG2 ANKZF1 UGP2 MT1E FBP1 NFIL3 S100A4 SLC2A3 PDGFB ZFP36 LDHA TMEM45A RORA GYS1 MYH9 SLC6A6 NOCT TNFAIP3 DUSP1 SDC3 GAPDHS DPYSL4 IDS CDKN1A HDLBP ENO1 PIM1 NDRG1 NDST1 TIPARP PGAM2 ALDOA KDELR3 AMPD3 HSPA5 P4HA2 TES DDIT3 MAP3K1 HMOX1 TPBG PRDX5 F3 GCNT2 CDKN1C PRKCA ALDOB DTNA PFKFB3 JUN INHA ISG20 BGN ENO2 IER3 GPC3 AK4 GRHPR PGF DDIT4 PLAUR EGFR BCL2 TPST2 SLC2A1 NEDD4L RRAGD GBE1 SDC2 SCARB1 ANXA2 MXI1 ALDOC GAA CCN2 IGFBP3 MIF HK1 NDST2 NAGK ERO1A TPD52 STC1 TPI1 TGFBI SRPX FOS PDK1 PFKP CP PLIN2 LXN IRS2 LDHC PPARGC1A HEXA ERRFI1 CCN1 ATF3 KIF5A JMJD6 PKP1 EDN2 FOXO3 ETS1 CITED2 SLC2A5 P4HA1 BNIP3L LARGE1 PPP1R3C SELENBP1 VHL ZNF292 HAS1 WSB1 PHKG1 HACL2 CAV1 PPFIA4 SAP30 SERPINE1 CCN5 SIAH2 XPNPEP1 CHST2 GAPDH GPI EXT1 TGFB3 GPC4 VEGFA BCAN BHLHE40 DCN TKTL1 PFKL B3GALT6 CHST3 ACKR3 SLC37A4 KLHL24 EFNA3 ATP7A PGM2 PKLR CAVIN3 GCK BRS3 EFNA1 PCK1 B4GALNT2 PAM NR3C1 CA12 FAM162A PGM1 ENO3 CXCR4 KLF7 LALBA ADORA2B KDM3A HS3ST1 CAVIN1 SULT2B1 HOXB9 KLF6 MT2A BTG1 VLDLR CDKN1B PGK1 SLC25A1 PNRC1 COL5A1 RBPJ STBD1 ADM PLAC8 FOSL2 SDC4 NCAN GLRX IL6 PPP1R15A GPC1 GALK1 PDK3 LOX ANGPTL4 AKAP12 IGFBP1 MAFF STC2 CSRP2 TGM2

Column: mmc2.xlsx-Supplementary_Table_S2-Unnamed_162
Caption: Supplemental Table S2
Genes (145): CEBPG LGALS8 MYBL2 CYRIB BIRC5 APOBEC3B SMAD2 NCAPG GNB4 PDCD5 EZH2 NMI RDX GTPBP4 CSTB MAD2L1 CENPM DAP3 CTPS1 NDUFB5 CKS2 CHAF1B CDCA5 DCUN1D5 H2AZ2 BUB1 CENPA MND1 GGCT FANCA PURB LBR HDAC2 A2M TTK UBE2T PSMB4 NUF2 ASF1A RAD51 MAGOHB ARF1 TP53BP2 NUDT5 S100A11 KNSTRN NCS1 PDCD10 MCM2 DESI2 CENPU HIKESHI TFRC CDK1 PDSS1 HSPA14 CNIH4 GART SLC25A5 PFDN2 PLAAT1 AGFG1 UTP25 PSMA3 PBK KDELR2 DBF4 RAD54L ANKRD27 RIT1 EMC8 CKS1B WDR26 PRPF18 SUV39H2 CCNB2 MTFR2 FAM3C CDT1 RBM8A KPNA2 FIRRM PKMYT1 TMEM14A LRP8 COX5A CENPN TYMS PARP1 IDH2 ILF2 DEK S100A9 PTTG1 ANLN DTL PRIM2 TOP2A ASPM NFE2L3 EXO1 PRC1 NDC80 PPIL1 GPSM2 RACGAP1 CMC2 SRPK1 RRAGD PROSER1 RAD51AP1 UGGT1 TMSB10 PCNA CDKN3 CSE1L H2AZ1 GINS3 DTYMK ATAD2 NEK2 AVL9 MCM3 MSH2 CENPF SNRPG FANCE RFC4 A1BG PTS STMN1 CENPE GDI2 CDCA7 RRM2 CTSV CSNK1G1 MRPL9 SPAG5 RANBP1 SNRPD1 AURKA MARCO CMSS1 CDC123

Column: mmc2.xlsx-Supplementary_Table_S2-Unnamed_163
Caption: Supplemental Table S2
Genes (200): VEGFA MYL9 DPYSL3 BGN GREM1 PRRX1 WIPF1 CDH11 ITGA5 COL16A1 IGFBP4 IGFBP3 EDIL3 CXCL6 MEST SCG2 PLOD3 FN1 INHBA IL6 ADAM12 PMP22 THBS1 BMP1 TPM2 PLOD2 COL6A3 IL32 SGCB GPC1 PDLIM4 FBLN1 TNC MGP SLIT3 MYLK HTRA1 PVR TNFRSF11B SGCG PMEPA1 CADM1 COL6A2 SLC6A8 LAMC1 NOTCH2 TGFBI SFRP1 VCAM1 MMP14 COL5A1 NT5E FERMT2 COLGALT1 NID2 PTHLH GADD45B FBN2 LGALS1 LOXL1 GADD45A MMP3 DAB2 AREG CDH6 GPX7 PRSS2 CXCL1 VCAN COL3A1 SFRP4 COMP SERPINE2 PPIB JUN CCN1 LRP1 SPOCK1 COL4A1 CAP2 FSTL3 SPARC ITGAV COL11A1 EMP3 QSOX1 SLIT2 ACTA2 GAS1 SGCD MCM7 TNFAIP3 COL7A1 LAMA3 TAGLN COL5A3 RHOB FBN1 VEGFC PCOLCE FMOD CAPG CDH2 LRRC15 COPA CTHRC1 ECM2 THY1 P3H1 DST PLAUR CD44 MMP2 LAMA1 COL1A2 DCN SPP1 SNAI2 ELN NTM TPM1 IGFBP2 FBLN2 TGFBR3 TNFRSF12A TGM2 TIMP3 VIM GLIPR1 PTX3 GJA1 CALU CCN2 TPM4 TIMP1 ECM1 IL15 PDGFRB ABI3BP FUCA1 FSTL1 LAMC2 DKK1 LAMA2 PCOLCE2 CRLF1 COL5A2 GEM FBLN5 ITGB1 SAT1 PLOD1 FAP ITGB5 APLP1 SERPINH1 PFN2 COL12A1 COL1A1 MATN3 MFAP5 WNT5A MAGEE1 LOXL2 FZD8 MSX1 CD59 MXRA5 COL8A2 TGFB1 MATN2 FGF2 BDNF ENO2 RGS4 COL4A2 LOX OXTR FOXC2 ITGB3 CXCL12 NNMT POSTN THBS2 SDC1 LUM ID2 ANPEP FLNA SERPINE1 CALD1 SDC4 ITGA2 BASP1 CXCL8 SNTB1 FAS MMP1 EFEMP2 TFPI2

Column: mmc2.xlsx-Supplementary_Table_S2-Unnamed_164
Caption: Supplemental Table S2
Genes (257): MAN1C1 MXRA8 HSPB8 ABCA6 SSPN SFRP4 ALDH1A1 SHOX2 ITGBL1 GFPT2 MFAP2 TSPAN8 FZD7 RCN3 OGN NIBAN1 OGT PTGIS APOD SEMA3C TNFAIP6 APOE CFB AKR1C1 ANPEP F10 ABCA8 INHBA C1S PTGFR FBN1 DSE SUSD5 COL14A1 CFH MEIS1 FGF7 BASP1 PLP1 EGFR DCLK1 SRPX TMED3 EMP3 SLC39A14 ATP8B4 CTSK ANK2 PCOLCE2 RERGL PTGDS LPAR1 SERPINA3 MME C6 MXRA5 LUM CELF2 DDR2 BBS9 HTRA1 GDF10 ELOVL2 NOTCH2 ROR1 FBLN5 PPL WDR41 GRIA3 PID1 SCARA3 DCN FST OLFML1 COL16A1 TGFB2 ADH1B FLRT2 NTRK2 PRELP DIPK1A NOVA1 MYOC LRP1B BMPR1A LRP1 SGCD DKK2 DPT CHL1 PTPN13 LRRC17 KCND2 NET1 C3 IGFBP3 PEG10 COL5A1 SLIT2 PHLDA2 GSN AEBP1 MFAP5 PLTP CYBRD1 CCN5 EFS GAS1 ECM2 ROBO1 HAS1 PLBD1 AKR1C2 MFAP4 PRRX1 NT5E UGDH COL6A3 STEAP1 DCX PLN SVEP1 COL5A2 PDLIM3 ITGA8 GPNMB TNXB PLA2G2A CXCL12 FMOD CES1 AOX1 SLC22A3 MGP MRC2 CXCL14 PLAGL1 THBS2 COL6A2 PTX3 HDAC4 OLFML3 CD44 OSR2 TMEM45A C5orf15 PDGFRA SLIT3 MBP WNT5A FAT1 DZIP1 PAMR1 MAFB VEGFD CDH11 CDKN2C CHRDL1 COL1A2 TRO ISLR GSTM5 COL6A1 CRABP2 LAMA2 FEZ1 RNASE4 PRR16 HNMT SERPINA5 FAP VCAN OLFML2B C1R MEIS2 CRISPLD2 SETBP1 SERPINF1 IRS1 IRS2 GLT8D2 SPON2 MMP2 CDO1 SERPINE2 ADH1C BHLHE41 CD302 HOXC6 ANGPT1 PCOLCE SCRN1 CRIP1 GPC4 PDE4DIP C7 LIF SLC5A3 COL3A1 MSC PCDH9 ACOX2 IGF1 MITF ATP1A2 GAS7 GPC3 CRYAB OMD MEST RECK CAPN6 PDGFRL COLEC12 MYH11 SOX9 S100A4 IGFBP6 LTBP2 ASPA PTPRG FXYD1 KIAA0930 TENM1 SYNE3 KCNK1 CEBPB ADCY7 PTPRD EFEMP1 TIMP1 BICC1 BHMT2 SDC2 PDGFD TMEM176B CILP COL1A1 CFD FBLN1 UST AGL F3 NPY1R AXL GSTM3 SPOCK1 TWIST1 PLA2G4A FMO1 SLC2A10 ABI3BP LOX RHOBTB3 SGCE TNC GALNT12
